Paper: PMC10681997
Gene lists read by software from the paper's tables and supplementary files (Rummagene). Names were converted to human gene symbols, whatever the organism studied; row order is not kept.

Column: 41467_2023_43005_MOESM7_ESM.xlsx-Supplementary_Fig_9f-Average_expression_scaled_in_the_Dotplot
Caption: Source Data
Genes (43): SPOCK1, AIF1, C1QC, AQP8, PLVAP, ICOS, MS4A1, TFF1, TPSAB1, KIT, CD8A, CD22, FOXP3, CCL5, BANK1, CD79B, CD40LG, SEMA3G, EPCAM, DEFA5, LYZ, TNFRSF17, MUC2, DEFA6, S100A8, CMA1, PLA2G2A, S100A4, CEACAM5, PLAC8, IL1B, MZB1, REG1A, S100A9, C1QA, TREM2, LGALS1, COL4A1, TFF3, IL2, CLDN5, GUCA2A, FCN1
